Source: Rummagene, which extracts columns of genes from supplementary tables. Genes are given as human symbols even where the study used another organism, and not in the table's order.

Genes (2281): AACS, AAK1, AATF, ABAT, ABCA1, ABCA12, ABCA7, ABCC11, ABCD3, ABCG1, ABCG2, ABI3BP, ABITRAM, ABRACL, ACACB, ACAD8, ACAD9, ACBD4, ACBD6, ACE2, ACER2, ACKR1, ACKR2, ACOT13, ACOT4, ACOT7, ACOX2, ACOXL, ACP3, ACP4, ACP6, ACSF2, ACSL5, ACSS3, ACTA2, ACTL10, ACTN1, ACTR3B, ACTR3C, ACTR6, ADAM12, ADAM15, ADAM33, ADAM9, ADAMTS3, ADAMTSL4, ADAP2, ADARB1, ADCK1, ADCY7, ADD1, ADGRF5, ADGRG1, ADGRG5, ADGRG6, ADGRL3, ADIPOR2, ADNP, ADORA2A, ADRA2A, AEBP2, AFAP1, AFDN, AFF3, AGA, AGER, AGPAT5, AHDC1, AHNAK, AHR, AICDA, AIDA, AIF1, AIF1L, AK4, AKAP12, AKIP1, AKT3, ALAS1, ALDH16A1, ALDH4A1, ALDH5A1, ALDOA, ALG5, ALKAL2, ALKBH4, ALKBH5, ALOXE3, ALPP, ALS2CL, AMN, AMOT, AMOTL2, AMPD3, ANGPTL2, ANGPTL4, ANK3, ANKDD1A, ANKFN1, ANKRD10, ANKRD11, ANKRD13B, ANKRD24, ANKRD36B, ANKRD37, ANKRD44, ANKRD53, ANKRD6, ANKS1B, ANP32E, ANTXR1, ANXA11, ANXA3, ANXA4, ANXA8, AP3B2, AP3S1, AP5B1, AP5S1, APAF1, APBA1, APH1B, APIP, APLN, APOBEC2, APOBR, APOL4, APP, AQP1, ARAP3, ARB2A, ARHGAP24, ARHGAP28, ARHGAP30, ARHGAP4, ARHGAP42, ARHGAP45, ARHGAP9, ARHGEF15, ARHGEF16, ARHGEF35, ARHGEF4, ARHGEF7, ARID3A, ARID3B, ARIH2, ARL16, ARL4C, ARL6IP1, ARL6IP6, ARLN, ARMC9, ARMH1, ARMH4, ARNT2, ARPC2, ARRDC1, ARRDC3, ARSB, ARSG, ARSI, ARSK, ART5, ARTN, ARVCF, ASAH1, ASAP2, ASB4, ASIC3, ASPA, ASTE1, ASXL3, ATF3, ATG16L2, ATG4C, ATG4D, ATMIN, ATP1A1, ATP2A3, ATP2C2, ATP5MJ, ATP6AP1, ATP6V0A1, ATP6V0D1, ATP6V0E1, ATP6V1B2, ATP6V1C2, ATP6V1D, ATP9B, ATRN, ATXN1L, ATXN2, AVIL, B3GNT2, B4GALT2, B4GAT1, BACH1, BASP1, BATF, BAZ2B, BBLN, BCAP31, BCAR3, BCAT2, BCKDHB, BCL6, BCL6B, BCORL1, BEST4, BFAR, BHLHE40, BICDL1, BICRA, BICRAL, BIN2, BIN3, BKGD, BLCAP, BLNK, BMAL1, BMP2, BMP6, BMX, BNIP3L, BOLA1, BPGM, BRAF, BRCA1, BRWD3, BSG, BTBD2, BTBD3, BTBD7, BTD, BTF3, BTG2, BTNL9, BUD31, BZW1, C10orf90, C11orf91, C12orf75, C15orf61, C16orf54, C1D, C1GALT1C1, C1QTNF3, C1QTNF7, C1orf21, C1orf226, C22orf15, C2CD2L, C2CD4D, C2orf72, C3orf52, C4BPB, C5, C5AR2, C6orf89, C8orf33, C8orf58, CA10, CA12, CA4, CABLES1, CACNA1A, CACNA1D, CACNB4, CACYBP, CADM3, CADPS2, CALCRL, CALHM4, CALM1, CAMK2A, CAMK2N1, CAP2, CAPN12, CAPN14, CAPN15, CARD10, CARD16, CARF, CARMIL1, CARMIL2, CARNS1, CARS1, CASP1, CAST, CATSPER2, CATSPERB, CBX2, CBY2, CCDC127, CCDC13, CCDC170, CCDC28A, CCDC57, CCDC85A, CCDC88C, CCDC91, CCDC97, CCNB1IP1, CCND1, CCND2, CCNG2, CCNY, CCR7, CCRL2, CCSAP, CD163L1, CD200R1, CD209, CD2BP2, CD300LG, CD36, CD63, CD83, CDC42, CDC42EP1, CDC50B, CDCA7L, CDH6, CDK17, CDK19, CDK2, CDK9, CDKN1B, CDKN2B, CDO1, CDR2, CDR2L, CEBPA, CELSR1, CENATAC, CEP72, CERS6, CES1, CES4A, CETN2, CETN3, CETP, CFAP263, CFAP52, CFAP58, CFD, CFDP1, CFI, CFP, CGA, CGB3, CGB5, CGB7, CGB8, CHAD, CHD2, CHI3L2, CHID1, CHKA, CHLSN, CHMP4B, CHN2, CHRD, CIAO2A, CIMAP3, CITED2, CITED4, CKB, CKS2, CLC, CLCN6, CLDN1, CLDN14, CLDN16, CLDN19, CLDN6, CLDN7, CLDN9, CLEC4M, CLEC7A, CLIC1, CLIC4, CLMB, CLMN, CLN5, CLNK, CLPX, CLTCL1, CNIH4, CNN3, CNNM4, CNPPD1, CNTROB, COA1, COASY, COG3, COL17A1, COL27A1, COL28A1, COL2A1, COL4A5, COL8A1, COL8A2, COLEC12, COPZ1, CORO2A, CORO6, COX17, COX4I1, COX6C, COX7A2, COX7A2L, COX7C, CPA1, CPEB2, CPED1, CPLANE1, CPLX1, CPOX, CPT1B, CPT2, CPXM2, CRACD, CRELD2, CRKL, CROCC, CSF2RB, CSHL1, CSNK1E, CSNK2A2, CSRP2, CST6, CST7, CTBP2, CTHRC1, CTLA4, CTPS2, CTSA, CTSB, CTSH, CTSK, CTSV, CTSZ, CUBN, CUL2, CX3CR1, CXCL1, CXCL10, CXCL14, CXCR4, CXCR6, CXXC1, CYB5B, CYB5R1, CYBB, CYFIP2, CYLD, CYP11A1, CYP2B6, CYP2J2, CYP4V2, CYP8B1, CYSLTR1, CYTH3, CYTL1, CYYR1, DACT1, DACT2, DAD1, DAPK2, DAXX, DBF4, DBI, DCAF10, DCP2, DCTN1, DCUN1D3, DDA1, DDIT4L, DDR1, DDR2, DDX31, DEDD, DEDD2, DEF6, DEF8, DEGS1, DEGS2, DENND1C, DENND2B, DENND4A, DEPDC5, DEPP1, DERL3, DGCR8, DGKA, DGKG, DGKI, DHX57, DIAPH1, DIMT1, DIO2, DISP1, DKK1, DLG3, DLST, DLX4, DLX5, DLX6, DMP1, DNAH11, DNAH2, DNAJB2, DNAJB6, DNAJC1, DNAJC19, DNAJC8, DNAL4, DNASE2, DNM2, DNMT3A, DOCK1, DOCK5, DOCK8, DOT1L, DPEP2, DPEP2NB, DPP7, DPRX, DPY30, DPYD, DRD4, DRG2, DSN1, DSP, DTNB, DTX4, DUSP1, DUSP23, DUSP4, DUSP5, DYNC1LI1, DYNC2H1, DYNC2I1, DYNLL1, DYNLT4, DYRK2, E2F8, EAF1, EBI3, ECHS1, ECM1, ECRG4, EDEM2, EDF1, EDNRB, EEF2K, EEPD1, EFHC1, EFHD1, EFNA1, EFNB1, EGFR, EGLN1, EGLN3, EHD3, EID1, EIF1, EIF1AD, EIF1B, EIF3C, EIF3E, EIF3H, EIF4B, EIF4EBP2, EIF4EBP3, EIF4ENIF1, EIF4H, ELF3, ELF4, ELK1, ELL2, ELMO1, ELMO3, ELOVL5, ELP3, EMC4, EMC7, EMP3, ENG, ENO1, ENO3, ENPP1, EOLA1, EOLA2, EPHA3, EPHB3, EPHB6, EPS15L1, EPS8L1, ERC2, ERGIC1, ERGIC3, ERICH5, ERLIN1, ERLN, ERO1A, ERP29, ERP44, ERRFI1, ERV3-1, ERVFRD-1, ERVH48-1, ESRP2, ESYT1, ETNK1, ETS1, ETS2, ETV5, EVA1B, EVI2A, EVL, EXOC3, EXOC8, EXOSC5, EZHIP, EZR, F13A1, F2R, F8, FABP3, FABP4, FAM110D, FAM120A, FAM120AOS, FAM168B, FAM178B, FAM180A, FAM184A, FAM20A, FAM20B, FAM219A, FAM222A, FAM228B, FAM3B, FAM43A, FAM78A, FANCA, FANCE, FANK1, FAP, FAT4, FBLIM1, FBLN7, FBN2, FBXL16, FBXL3, FBXO24, FBXO34, FBXO6, FBXO9, FCER1G, FCHO2, FCHSD2, FCRLB, FEM1C, FER1L5, FES, FEZ2, FGD6, FGF10, FGF12, FGF22, FGF7, FGFR1OP2, FHIP1A, FHL2, FKBP2, FKBP5, FKBP8, FKBP9, FKBPL, FLNB, FLRT3, FLT1, FLVCR2, FMN1, FMO1, FMOD, FNBP1L, FNIP2, FOLR2, FOSL2, FOXJ2, FOXJ3, FOXN3, FOXO3, FPGS, FPR3, FRMD4A, FRRS1, FRS2, FRY, FRZB, FSAF1, FSCN2, FST, FSTL1, FSTL3, FURIN, FUT8, FUT9, FXN, FYN, FZD1, FZD7, G3BP2, GAB2, GABARAPL1, GABRA3, GABRA4, GABRB1, GABRR1, GADD45G, GALE, GALK1, GALNT11, GALNT12, GALNT14, GALNT2, GALNT3, GALNT7, GAN, GAPDH, GAR1, GAS2L1, GASK1A, GASK1B, GAST, GATA3, GATAD1, GBA1, GBE1, GBP1, GCA, GCH1, GCLM, GCNT1, GCNT4, GDA, GDF7, GDI2, GDPD1, GDPD3, GFOD2, GGA3, GGCX, GGTA1, GH1, GIMAP6, GLA, GLDN, GLIS3, GLMP, GLRX, GLUD1, GM2A, GMDS, GMNN, GNA12, GNA14, GNAI3, GNB1L, GNG2, GNL1, GNPTG, GORASP2, GOT1, GPAT3, GPAT4, GPATCH11, GPCPD1, GPIHBP1, GPLD1, GPNMB, GPR146, GPR155, GPR157, GPR17, GPR20, GPR34, GPR68, GPR85, GPR87, GPRC5B, GPS2, GPT, GPT2, GPX3, GRAMD1B, GRAMD1C, GRB10, GRB14, GRB2, GREM2, GRHL1, GRHL3, GRIA4, GRID2IP, GRIK4, GRIN2D, GRIN3B, GRK3, GRN, GSTA3, GSTK1, GSTM3, GSTZ1, GTF2A2, GTPBP2, GTPBP6, GUCA2A, GUCY1A2, H1-0, H2AC6, H2AJ, H2AZ1, H3C12, H4C16, H4C8, HAAO, HACD2, HACL2, HADHA, HAP1, HAS3, HAUS7, HAX1, HBE1, HDAC7, HDGF, HDHD5, HECTD3, HEG1, HERC5, HERPUD1, HEXB, HEXIM1, HEY1, HFE, HIC2, HIGD1A, HIGD1B, HILPDA, HK1, HK2, HLA-E, HLF, HMCES, HMCN2, HMGB2, HMGB3, HMGN3, HMOX1, HNRNPA0, HNRNPA1, HNRNPC, HNRNPLL, HOMER3, HOMEZ, HOXC4, HPCAL1, HPGDS, HPS3, HS1BP3, HSBP1, HSD11B1, HSD17B1, HSD3B2, HSPA1A, HSPA1B, HSPA2, HSPG2, HTRA1, HTRA4, HYAL4, HYCC1, IBTK, ICA1, ICAM1, ICE1, ICOSLG, IDE, IDH2, IDNK, IER2, IER3, IFIT1, IFIT2, IFIT3, IFT25, IGBP1, IGF2R, IGFBP5, IGSF3, IGSF5, IGSF6, IGSF8, IKBKB, IL12RB2, IL1RAP, IL1RAPL2, IL20RA, IL27, IL27RA, IL2RB, IL2RG, IL32, IL33R, IL36RN, IL4I1, IL6R, ILRUN, IMPDH2, ING5, INHA, INHBA, INSIG1, INSL4, IP6K2, IPMK, IPPK, IQCN, IQGAP2, IQGAP3, IRAG1, IRAK2, IRF2BP2, IRF6, IRF7, IRS1, IRS2, ISCA2, ISM2, ITGA5, ITIH3, ITM2A, ITPKB, ITPR3, ITPRID2, ITSN2, IZUMO4, JHY, JPH2, JPT1, JUP, KANSL1L, KANSL3, KARS1, KATNIP, KBTBD7, KBTBD8, KCNA7, KCNC4, KCNE1, KCNIP4, KCNJ5, KCNK1, KCNMB3, KCNT1, KCP, KCTD17, KCTD2, KCTD3, KCTD4, KCTD5, KCTD9, KDM1A, KDM3A, KEAP1, KEL, KGD4, KHDRBS3, KIAA0513, KIAA0753, KIAA1217, KIAA1549, KIAA1549L, KIAA1671, KIF17, KIF21B, KIF2A, KIT, KL, KLC2, KLF11, KLF16, KLF3, KLF4, KLHDC9, KLHL42, KLHL8, KLRD1, KLRG2, KMT2E, KMT5A, KRABD1, KRT15, KRT17, KRT19, KRT7, KYAT1, L1CAM, LACC1, LAGE3, LAMA4, LAMA5, LAMC2, LAMP1, LASP1NB, LBH, LCMT1, LCP1, LDAF1, LDHA, LDLR, LEKR1, LENG8, LEP, LEPROTL1, LFNG, LGALS3BP, LGALS8, LGI2, LGI4, LHB, LHFPL2, LIFR, LIG4, LIMCH1, LIMD1, LIMK1, LIMS1, LIN7A, LIX1, LMAN2L, LMBR1L, LMBRD1, LMCD1, LONRF1, LONRF2, LOXHD1, LRATD2, LRFN3, LRFN4, LRG1, LRIG3, LRP3, LRRC1, LRRC27, LRRC32, LRRC37A3, LRRC37B, LRRC58, LRRC8A, LRRK2, LRRN3, LRRTM2, LSM1, LSMEM2, LSP1, LSS, LST1, LTBP1, LTBP2, LTBP4, LTF, LUC7L2, LURAP1, LY6D, LYN, LYPD6, LYPLA2, LYRM1, LYVE1, LZIC, MACROH2A2, MAD2L2, MAFA, MAFF, MAGEA10, MAGOH, MAML2, MAN1A1, MAN1B1, MAN1C1, MAOB, MAP1LC3C, MAP1S, MAP3K8, MAP3K9, MAP4K3, MAP6, MAP7D3, MAPK8, MAPK8IP2, MAPKAPK2, MARK1, MASP1, MATN2, MAX, MBD1, MBD2, MBNL3, MBTPS2, MCC, MCCC2, MCF2L, MDH1, ME3, MED12L, MED13L, MED21, MED28, MED31, MED4, MEF2A, MEGF10, MEGF6, MELK, MERTK, MESD, METTL4, METTL6, METTL9, MFAP1, MFAP2, MFAP5, MFF, MFHAS1, MGAT3, MGAT5, MGST2, MGST3, MICAL1, MICAL3, MICU3, MID1, MIIP, MINPP1, MKNK1, MLLT1, MLX, MMD, MME, MMP14, MMP15, MMP23B, MOB3A, MOB3C, MORC2, MORC4, MORF4L1, MORF4L2, MOSPD1, MOXD1, MPDU1, MPEG1, MPRIP, MRC1, MRI1, MROH8, MRPL15, MRPL21, MRPL41, MRPL51, MRPL52, MRPL54, MRPS11, MRPS18A, MRPS26, MRPS30, MRPS33, MRS2, MS4A15, MS4A7, MSRB1, MSRB3, MT-ND4L, MT-ND5, MT-ND6, MT1F, MT2A, MTA1, MTHFD1L, MTMR4, MTNR1B, MTSS2, MTUS1, MTX1, MUC15, MUC19, MUC4, MVP, MX1, MXD1, MXI1, MXRA5, MYCBP, MYCN, MYCT1, MYL9, MYLK, MYO15A, MYO18A, MYO7B, MYO9A, MYOCD, MYOF, MZT1, NAALADL2, NACA, NANS, NARF, NAT1, NAV2, NBAS, NBPF3, NBPF8, NBPF9, NCAPD2, NCEH1, NCF4, NCKIPSD, NCMAP, NCOA4, NCOR2, NCR3LG1, NCS1, NCSTN, NDE1, NDEL1, NDFIP2, NDRG1, NDRG4, NDUFA1, NDUFAF2, NDUFB4, NDUFS5, NEBL, NECAP2, NECTIN4, NEDD9, NEGR1, NEK11, NEK6, NEK8, NEU1, NEURL1, NEURL1B, NEXMIF, NF2, NFATC4, NFE2L2, NFIL3, NFKB1, NFYB, NHERF2, NHSL3, NIM1K, NIPAL3, NIPSNAP2, NKD2, NKIRAS1, NKPD1, NKRF, NLRP2, NME6, NMNAT2, NMT2, NMUR1, NNAT, NOD1, NOD2, NOL3, NOS1AP, NOS2, NOTCH4, NOVA2, NOX4, NOXA1, NPC2, NPEPL1, NPEPPS, NPFFR2, NPIPB6, NPM1, NPNT, NPR3, NQO2, NR1D2, NR2C1, NR4A3, NR6A1, NRCAM, NRIP1, NRK, NRN1, NRSN2, NRXN2, NSL1, NSMCE2, NT5DC4, NT5E, NTF4, NTN1, NUCB2, NUP210L, NUPR1, NVL, OAF, OAS1, OAS2, OAS3, OBSCN, OCEL1, OCRL, ODAPH, OGN, OLFML1, OLFML3, OPRK1, OPTC, OPTN, OR9A2, OS9, OSR1, OSTM1, OTUD1, OVGP1, OXER1, OXGR1, OXSR1, P2RY14, P2RY2, P3H2, P4HA1, P4HA2, PABIR1, PACS1, PADI1, PAK6, PALLD, PAM, PAPOLA, PAPPA2, PAQR3, PAQR7, PARD3, PARD6B, PARP6, PASK, PATJ, PAWR, PBLD, PC, PCED1A, PCGF3, PCLO, PCOLCE, PCP4L1, PCTP, PDCD4, PDCD6, PDE1C, PDE4D, PDE5A, PDE6G, PDE7B, PDE9A, PDIA4, PDIA5, PDK2, PDLIM2, PDLIM7, PDZD7, PDZRN3, PEA15, PEG3, PER3, PFDN6, PFKFB3, PFKFB4, PFKL, PFKP, PGAM1, PGAP6, PGBD2, PGK1, PGR, PHACTR2, PHAF1, PHB1, PHETA1, PHF10, PHF5A, PHKA2, PHPT1, PHYHD1, PHYHIP, PID1, PIGG, PIGS, PIGX, PIK3AP1, PIK3CB, PIK3R1, PINX1, PIP5K1B, PIP5K1C, PIP5KL1, PJA1, PKD1L2, PKD2, PKM, PLA2G4A, PLAAT3, PLAAT4, PLAC1, PLAC8, PLBD1, PLCB1, PLCB3, PLCXD2, PLD5, PLEKHA2, PLEKHA6, PLEKHF1, PLEKHF2, PLEKHH2, PLEKHM3, PLGRKT, PLIN2, PLLP, PLOD2, PLPP3, PLPP5, PLPP6, PLVAP, PLXDC1, PLXDC2, PLXNB1, PLXNC1, PM20D2, PMEL, PMS2, PNCK, PNKD, PODNL1, PODXL, POFUT4, POLR2A, POLR2H, POLR2J, POLR2J3, POMP, PON3, PORCN, POSTN, PPARG, PPFIA4, PPFIBP1, PPIB, PPIL2, PPIL3, PPIL4, PPIP5K2, PPL, PPP1CC, PPP1R12C, PPP1R15A, PPP1R16B, PPP1R18, PPP1R1C, PPP1R3C, PPP1R3G, PPP2CB, PPP2R3A, PPP2R5A, PPP3R1, PPT2, PRCD, PRDM8, PRDX1, PRDX5, PRDX6, PREP, PREX1, PRKAA2, PRKAB2, PRKD3, PROCA1, PROCR, PROM1, PROM2, PRPF38A, PRRG1, PRRG3, PRSS12, PRSS22, PRSS27, PRX, PRXL2A, PSG2, PSG3, PSG7, PSMC3IP, PSME1, PSMG2, PTBP3, PTCH1, PTDSS2, PTGDS, PTGES, PTGES3, PTK2B, PTMA, PTPN12, PTPN13, PTPN3, PTPRA, PTPRD, PTPRQ, PTPRU, PTTG1IP, PURB, PYGL, QKI, QPCT, RAB13, RAB15, RAB17, RAB1A, RAB21, RAB25, RAB33B, RAB3B, RAB3IL1, RAB8B, RABGAP1L, RAD50, RAD51B, RALB, RALGAPA2, RALGPS1, RANBP10, RANBP2, RAP1A, RAP1GAP2, RAPGEF3, RAPSN, RARRES1, RARRES2, RASA2, RASAL1, RASD1, RASEF, RASGRF2, RASL10A, RASL11B, RASSF7, RASSF8, RAVER1, RBCK1, RBFOX2, RBM22, RBP3, RCAN1, RCAN3, RCC1, RCOR1, RDH10, RDH11, RDH13, REEP2, RELB, RELL1, RELT, REN, REPS2, REX1BD, REXO1, RFK, RFLNB, RGN, RGS11, RGS16, RHBDD2, RHBDD3, RHCG, RHOA, RHOBTB1, RHOBTB3, RHOD, RHOU, RILPL2, RIMKLA, RIMS3, RIOK1, RMC1, RMDN3, RMND5A, RNASE1, RNASE7, RNASEH2C, RNF122, RNF125, RNF126, RNF141, RNF150, RNF168, RNF170, RNF185, RNF213, RNF222, RNF223, RNF44, RNF5, RP1, RPA3, RPAP2, RPL10A, RPL11, RPL12, RPL14, RPL15, RPL18A, RPL21, RPL22, RPL22L1, RPL23, RPL24, RPL27, RPL27A, RPL29, RPL31, RPL32, RPL34, RPL35, RPL35A, RPL36, RPL36AL, RPL37, RPL37A, RPL38, RPL4, RPL5, RPL6, RPL7, RPL7A, RPL9, RPLP1, RPLP2, RPN1, RPRD1B, RPS11, RPS13, RPS14, RPS16, RPS17, RPS20, RPS21, RPS24, RPS25, RPS27, RPS27A, RPS27L, RPS3, RPS3A, RPS6, RPS6KA6, RPS7, RPS8, RRAD, RRAGC, RS1, RSL24D1, RSPH14, RSPH6A, RSPRY1, RTEL1, RTF2, RTN3, RUBCN, RUBCNL, RUNDC3B, RUSC2, RUVBL2, RXYLT1, RYR1, S100A10, S100A6, S1PR3, SACK1B, SACK1H, SARAF, SASH1, SAT1, SAXO3, SBF2, SBSPON, SCAF1, SCAMP3, SCAPER, SCARB1, SCARF2, SCD, SCIN, SCMH1, SCN11A, SCN1B, SCN4B, SCN9A, SCOC, SCUBE2, SDC2, SDC3, SDC4, SDF2, SDK2, SDR42E1, SEC11A, SEC14L1, SEC22B, SEC22C, SEC23A, SEC61G, SELENOK, SELENOO, SELP, SEMA4B, SEMA4C, SEPTIN10, SEPTIN11, SEPTIN3, SERAC1, SERPINB1, SERPINB10, SERPINB9, SERPINE1, SERPING1, SESN3, SF3B3, SF3B6, SFI1, SFMBT1, SFN, SFR1, SFXN3, SGK2, SGPP2, SH2B3, SH2D3A, SH3BP4, SH3BP5, SH3PXD2A, SH3PXD2B, SH3RF1, SH3TC2, SHC3, SHISA4, SHOC1, SHROOM3, SIAE, SIGLEC6, SIK2, SIK3, SIPA1L1, SIRAL2, SIRPA, SIRT1, SIRT5, SIX5, SKIC8, SKIDA1, SLAMF1, SLC10A3, SLC11A1, SLC16A1, SLC16A10, SLC16A3, SLC16A4, SLC17A5, SLC18B1, SLC19A2, SLC1A1, SLC1A3, SLC20A1, SLC22A11, SLC22A23, SLC23A1, SLC23A2, SLC25A18, SLC25A19, SLC25A20, SLC25A27, SLC25A30, SLC25A33, SLC25A35, SLC25A36, SLC25A4, SLC25A40, SLC25A43, SLC26A11, SLC26A6, SLC27A4, SLC28A1, SLC2A1, SLC2A12, SLC2A3, SLC2A4RG, SLC2A5, SLC2A8, SLC2A9, SLC35A2, SLC35F2, SLC37A2, SLC38A3, SLC38A9, SLC39A14, SLC40A1, SLC44A3, SLC44A5, SLC45A3, SLC45A4, SLC4A11, SLC4A7, SLC5A11, SLC60A1, SLC60A2, SLC6A17, SLC6A2, SLC6A6, SLC6A8, SLC7A4, SLC9A3, SLC9A9, SLCO2A1, SLCO2B1, SLCO4A1, SMAD7, SMAP1, SMARCA1, SMARCA2, SMARCA5, SMIM29, SMIM3, SMIM43, SMIM5, SMOX, SMPDL3A, SMUG1, SNAPC1, SND1, SNRPC, SNRPD2, SNRPE, SNRPG, SNTB1, SNX11, SNX18, SNX22, SNX3, SNX33, SNX5, SNX6, SNX9, SOD1, SOD2, SOFU1, SORBS3, SOWAHC, SOX13, SP5, SPAG1, SPAG4, SPATA6L, SPATA9, SPDYA, SPDYE21, SPDYE3, SPEF2, SPEG, SPICE1, SPIDR, SPIN4, SPON1, SPOUT1, SPP1, SPPL3, SPRY3, SPRY4, SPTBN5, SPTLC3, SPX, SREBF1, SRGAP2, SRI, SRPK1, SRPK2, SRPX2, SRSF3, SRSF5, SRSF9, SSBP4, SSR1, ST18, ST6GALNAC1, ST6GALNAC3, ST6GALNAC4, ST8SIA4, ST8SIA6, STAC3, STAT5A, STAT6, STBD1, STC1, STC2, STEAP4, STIM2, STK11IP, STK17B, STK24, STMN1, STMN3, STOML2, STON2, STRADA, STRIP2, STX6, STYK1, SUB1, SUGP2, SULF1, SUN2, SURF2, SUV39H1, SWAP70, SYDE1, SYF2, SYN3, SYNC, SYNE1, SYNJ2BP, SYNPO2L, SYPL2, SYS1, SYT1, SYT17, SYT7, SYTL2, TAB3, TACC1, TAF1B, TAF3, TAF6, TANK, TAP1, TAPBP, TBC1D10C, TBC1D2, TBC1D22A, TBC1D30, TC2N, TCAF2, TCEAL1, TCEAL4, TCEAL8, TCEAL9, TCF21, TCF7L2, TCIM, TCN2, TDP1, TDRD3, TECR, TECTA, TENM4, TESK2, TET1, TET3, TEX14, TFPI2, TGM1, THEM5, THSD4, THSD7A, THY1, TIAM1, TIE1, TIMD4, TIMP1, TIMP3, TIPE1, TJP2, TLCD1, TLCD5, TLE6, TLNRD1, TLR3, TLR7, TM2D1, TM2D2, TM2D3, TM9SF2, TM9SF3, TMC5, TMCO1, TMEM101, TMEM107, TMEM109, TMEM128, TMEM131, TMEM132A, TMEM139, TMEM141, TMEM14C, TMEM168, TMEM176A, TMEM176B, TMEM179B, TMEM181, TMEM185A, TMEM208, TMEM225B, TMEM236, TMEM255B, TMEM258, TMEM259, TMEM268, TMEM273, TMEM38B, TMEM45A, TMEM50A, TMEM59, TMEM62, TMEM70, TMEM8B, TMEM91, TMPO, TMPRSS11F, TMPRSS2, TMPRSS6, TMTC4, TMX1, TNC, TNFAIP8, TNFRSF10D, TNFRSF11A, TNIP2, TNKS2, TNMD, TNNI2, TNNT1, TNR, TOB2, TOM1L1, TOMM7, TOR1B, TP53I13, TPBG, TPD52L2, TPI1, TPP1, TPPP, TPRG1L, TPST1, TPT1, TRABD, TRAF1, TRAF3, TRAFD1, TRAK1, TREM1, TREX2, TRIL, TRIM14, TRIM24, TRIM25, TRIM40, TRIM45, TRIM56, TRIM62, TRIM71, TRIML2, TRIP10, TRIP4, TRMT112, TRMT9B, TRPV4, TRPV6, TSGA10, TSLIG3C, TSPAN1, TSPAN10, TSPAN11, TSPAN13, TSPO2, TSPYL2, TSSK3, TSSK6, TTC1, TTC33, TTC39A, TTLL4, TUBB, TUBB3, TUBG2, TVP23A, TVP23B, TXK, TXNIP, TXNL4B, TYMP, TYRO3, TYROBP, U2AF1, UBA5, UBALD1, UBALD2, UBAP1, UBASH3B, UBE2B, UBE2D2, UBE2E1, UBE2K, UBE2N, UBE2Q2, UBE2Z, UBR1, UFSP1, UGCG, UGP2, ULK1, ULK4, UNC119, UNC5CL, UNG, UPB1, UQCR10, UQCRH, USP18, USP27X, USP28, USP31, USP9X, VAC14, VANGL2, VASH2, VAT1, VCAM1, VEGFA, VEGFC, VIT, VMA22, VNN1, VPS25, VSIG10L, VTCN1, VTI1B, VTN, VWA5A, VWCE, VXN, WBP1L, WBP2, WDFY2, WDR33, WDR43, WDR64, WDR82, WDR86, WDR89, WFDC1, WFIKKN1, WHRN, WNK3, WNT2, WRAP53, WWC3, WWP2, XAGE3, XK, XKR6, XPA, XRRA1, YEATS2, YIPF3, YOD1, YPEL4, ZBTB1, ZBTB20, ZBTB33, ZBTB4, ZBTB47, ZC2HC1A, ZCCHC2, ZDHHC14, ZDHHC21, ZDHHC24, ZDHHC9, ZFAND3, ZFAND5, ZFP3, ZFP36L1, ZFP62, ZFP69, ZFP90, ZFYVE21, ZFYVE26, ZMAT1, ZMAT2, ZMIZ1, ZMYND11, ZMYND8, ZNF114, ZNF117, ZNF133, ZNF135, ZNF175, ZNF195, ZNF254, ZNF268, ZNF273, ZNF286A, ZNF317, ZNF319, ZNF331, ZNF350, ZNF362, ZNF37A, ZNF395, ZNF414, ZNF428, ZNF432, ZNF441, ZNF462, ZNF467, ZNF469, ZNF488, ZNF517, ZNF525, ZNF544, ZNF554, ZNF555, ZNF605, ZNF616, ZNF628, ZNF662, ZNF669, ZNF677, ZNF703, ZNF75A, ZNF76, ZNF761, ZNF765, ZNF778, ZNF787, ZNF791, ZNF827, ZNF837, ZNF841, ZNF843, ZNF844, ZNF845, ZNF860, ZNF891, ZNFX1, ZPR1, ZSCAN12, ZSWIM5
Column: thnov11p5028s5.xlsx-Sheet3-Unnamed_1
Caption: Supplementary table 3  Click here for additional data file

Genes (320): ABHD6, ACACB, ACKR1, ACOXL, ACP3, ACSL1, ACTN1, ADAMTS3, ADAMTSL4, ADGRF5, ADGRL3, AIDA, AIF1L, ALDH16A1, AMN, ANKRD37, ARB2A, ARHGAP31, ARHGEF15, ARL4A, ARNT2, ARVCF, ATP1B1, BCL6B, BHLHE40, BLCAP, BMP2, BST2, BTNL9, C12orf75, C1QB, C1QTNF2, C1orf21, C8orf33, C8orf58, CA10, CA12, CABLES1, CAPN12, CBX2, CCNB1IP1, CCND3, CCNY, CD300LG, CD36, CD74, CDCP1, CDR2, CEP83, CERS6, CHI3L2, CHLSN, CKS2, CLIC1, CNKSR3, CRACD, CRHBP, CX3CL1, CXCL16, CYYR1, DACT2, DBP, DGKG, DKK1, DLX5, DPYD, DRD4, DSN1, DTNB, DUSP1, EDNRB, EEPD1, EFNB1, EFNB2, EHD3, EMP2, ENO1, ERG, ERGIC1, FABP4, FAM110D, FBLN7, FCGR3A, FCN3, FGF12, FKBP5, FLNB, FLT1, FOSL1, FOXO1, FRZB, FSTL3, FYN, FZD1, GALNT15, GAPDH, GAST, GBGT1, GCH1, GCLM, GGT5, GIMAP6, GJA4, GP1BA, GPER1, GPIHBP1, GPR155, GPR68, GPR87, GPT2, GPX3, GRB10, GRB14, HAP1, HDHD5, HECTD3, HEY1, HLA-DMB, HLA-DPA1, HLA-DPB1, HLA-DQA1, HLA-DRA, HLA-DRB1, HLA-E, HMGCS2, HPCAL1, HSD3B2, HSPA2, HTRA4, HYAL4, IFIT1, IFITM1, IGFBP4, IGFBP5, IGSF21, IGSF8, IL17RA, IL32, IL33R, IL4R, ITGA10, ITPKB, JHY, JPH2, KCNK1, KHDRBS3, KIAA1549, KIAA1671, KLF11, KLF3, KYAT1, L1CAM, LDHA, LEP, LEPROTL1, LGI4, LMBR1L, LMCD1, LOX, LPAR1, LPAR6, LRFN4, LRRC32, LSS, MAP3K6, MCF2L, MEF2A, MERTK, MFAP2, MFSD11, MGST3, MICAL2, MME, MMP14, MORF4L2, MSRB1, MT2A, MTX1, MUC5B, MX1, MYO7B, NAT1, NBPF3, NCKIPSD, NDUFS7, NECAP2, NEURL1B, NFIL3, NFYB, NHERF2, NMNAT2, NNAT, NNMT, NOTCH4, NOVA2, NPR1, NR1D2, NRCAM, OAS2, P4HA1, PCDHGA10, PCGF3, PDE3B, PDE6G, PDE9A, PEA15, PFKP, PINX1, PITPNC1, PKM, PLA2G4A, PLEKHA2, PLEKHM3, PLXNC1, PMS2, PNKD, PODXL, PON2, PPARGC1B, PPP1R16B, PPP1R18, PPP1R1C, PRDX6, PREP, PREX1, PRKAR2B, PRX, PTPN13, PTPN18, PTPRQ, RAB8B, RAPGEF3, RASL11B, RELL1, RELT, RGS3, RHBDF2, RILPL2, RNF125, RPL35, RSPH6A, SAE1, SASH1, SCN7A, SDC3, SEC14L1, SERPINE1, SH3PXD2A, SHMT2, SLC16A5, SLC26A6, SLC2A3, SLC38A3, SLC39A14, SLC6A8, SMIM3, SMOX, SMPDL3A, SNX3, SNX33, SOX13, SOX15, SPAG4, SPARCL1, SPOCK2, SPX, SRGN, ST18, STAT3, SV2B, SYPL2, SYT12, TAP1, TCEAL9, TCIM, TCN2, TEKTIP1, TENM4, THBS1, THEM6, TIE1, TIMP1, TLCD5, TMEM132A, TMEM168, TMEM255B, TMEM45A, TMIGD3, TMPO, TMX1, TNFRSF1B, TNMD, TOX2, TPBG, TRAF3, TRIM14, TRIM27, TRIM45, TTC39A, UBE2E1, UGCG, UGP2, UNKL, USB1, USP18, USP27X, VAT1, VCAM1, VEGFA, VEGFC, YBX1, ZBTB16, ZDHHC9, ZFP36L1, ZMYND8, ZNF114, ZNF467, ZNF517, ZNF554, ZNF778
Column: thnov11p5028s5.xlsx-Sheet4-Table_S3_Differentially_expressed_genes_DEGs
Caption: Supplementary table 3  Click here for additional data file

Genes (322): ABHD6, ACACB, ACKR1, ACOXL, ACP3, ACSL1, ACTN1, ADAMTS3, ADAMTSL4, ADGRF5, ADGRL3, AIDA, AIF1L, ALDH16A1, AMN, ANKRD37, ARB2A, ARHGAP31, ARHGEF15, ARL4A, ARNT2, ARVCF, ATP1B1, BCL6B, BHLHE40, BLCAP, BMP2, BST2, BTNL9, C12orf75, C1QB, C1QTNF2, C1orf21, C8orf33, C8orf58, CA10, CA12, CABLES1, CAPN12, CBX2, CCNB1IP1, CCND3, CCNY, CD300LG, CD36, CD74, CDCP1, CDR2, CEP83, CERS6, CHI3L2, CHLSN, CKS2, CLIC1, CNKSR3, CRACD, CRHBP, CX3CL1, CXCL16, CYYR1, DACT2, DBP, DGKG, DKK1, DLX5, DPYD, DRD4, DSN1, DTNB, DUSP1, EDNRB, EEPD1, EFNB1, EFNB2, EHD3, EMP2, ENO1, ERG, ERGIC1, FABP4, FAM110D, FBLN7, FCGR3A, FCN3, FGF12, FKBP5, FLNB, FLT1, FOSL1, FOXO1, FRZB, FSTL3, FYN, FZD1, GALNT15, GAPDH, GAST, GBGT1, GCH1, GCLM, GGT5, GIMAP6, GJA4, GP1BA, GPER1, GPIHBP1, GPR155, GPR68, GPR87, GPT2, GPX3, GRB10, GRB14, HAP1, HDHD5, HECTD3, HEY1, HLA-DMB, HLA-DPA1, HLA-DPB1, HLA-DQA1, HLA-DRA, HLA-DRB1, HLA-E, HMGCS2, HPCAL1, HSD3B2, HSPA2, HTRA4, HYAL4, IFIT1, IFITM1, IGFBP4, IGFBP5, IGSF21, IGSF8, IL17RA, IL32, IL33R, IL4R, ITGA10, ITPKB, JHY, JPH2, KCNK1, KHDRBS3, KIAA1549, KIAA1671, KLF11, KLF3, KYAT1, L1CAM, LDHA, LEP, LEPROTL1, LGI4, LMBR1L, LMCD1, LOX, LPAR1, LPAR6, LRFN4, LRRC32, LSS, MAP3K6, MCF2L, MEF2A, MERTK, MFAP2, MFSD11, MGST3, MICAL2, MME, MMP14, MORF4L2, MSRB1, MT-ND4L, MT2A, MTX1, MUC5B, MX1, MYO7B, NAT1, NBPF3, NCKIPSD, NDUFS7, NECAP2, NEURL1B, NFIL3, NFYB, NHERF2, NMNAT2, NNAT, NNMT, NOTCH4, NOVA2, NPR1, NR1D2, NRCAM, OAS2, P4HA1, PCDHGA10, PCGF3, PDE3B, PDE6G, PDE9A, PEA15, PFKP, PINX1, PITPNC1, PKM, PLA2G4A, PLEKHA2, PLEKHM3, PLXNC1, PMS2, PNKD, PODXL, PON2, PPARGC1B, PPP1R16B, PPP1R18, PPP1R1C, PRDX6, PREP, PREX1, PRKAR2B, PRX, PTPN13, PTPN18, PTPRQ, RAB8B, RAPGEF3, RASL11B, RELL1, RELT, RGS3, RHBDF2, RILPL2, RNF125, RPL35, RSPH6A, SAE1, SASH1, SCN7A, SDC3, SEC14L1, SERPINE1, SH3PXD2A, SHMT2, SLC16A5, SLC26A6, SLC2A3, SLC38A3, SLC39A14, SLC6A8, SMIM3, SMOX, SMPDL3A, SNX3, SNX33, SOD2, SOX13, SOX15, SPAG4, SPARCL1, SPOCK2, SPX, SRGN, ST18, STAT3, SV2B, SYPL2, SYT12, TAP1, TCEAL9, TCIM, TCN2, TEKTIP1, TENM4, THBS1, THEM6, TIE1, TIMP1, TLCD5, TMEM132A, TMEM168, TMEM255B, TMEM45A, TMIGD3, TMPO, TMX1, TNFRSF1B, TNMD, TOX2, TPBG, TRAF3, TRIM14, TRIM27, TRIM45, TTC39A, UBE2E1, UGCG, UGP2, UNKL, USB1, USP18, USP27X, VAT1, VCAM1, VEGFA, VEGFC, YBX1, ZBTB16, ZDHHC9, ZFP36L1, ZMYND8, ZNF114, ZNF467, ZNF517, ZNF554, ZNF778
Column: thnov11p5028s5.xlsx-Sheet4-Unnamed_1
Caption: Supplementary table 3  Click here for additional data file

Genes (39): ADM, ARSD, ARSI, ATG4D, C4orf36, CDK16, CFP, DACT2, EEF2, EIF4E, ELP3, EMP2, G3BP1, GATA3, GTF2A2, HNRNPA1, HNRNPA2B1, HNRNPA3, HSBP1, KIAA0753, LRRC8D, MAGOH, MMP11, NASP, NUCLEOLIN, OXCT1, PDP2, PSMA5, SEC11A, SIX5, SMCO1, SNRPE, SPX, TDRP, TMX1, UTP3, VNN2, ZNHIT3, ZW10
Column: thnov11p5028s5.xlsx-Sheet5-Table_S3_Differentially_expressed_genes_DEGs; thnov11p5028s5.xlsx-Sheet5-Unnamed_1
Caption: Supplementary table 3  Click here for additional data file

Paper: PMC7978310 (part 6 of 6)
